Paper: PMC6350061
Gene lists read by software from the paper's tables and supplementary files (Rummagene). Names were converted to human gene symbols, whatever the organism studied; row order is not kept.

Column: scd.2018.0058.nxml--Genes
Caption: LightCycler 480 Probe Master (Roche) was performed using the LightCycler® 480 Instrument II (Roche). **Table 1**  Primer Sequences and Probe Numbers Used in Quantitative Real-Time Polymerase Chain ReactionACTBNGFRSNAI2SOX10TFAP2ALin28ANanogTGF-β1TGF-β2
Genes (5): SNAI2 NGFR SOX10 ACTB TFAP2A
